Source: Rummagene, which extracts columns of genes from supplementary tables. Genes are given as human symbols even where the study used another organism, and not in the table's order.

Genes (284): PIM1 ALK PTK2B NUAK1 ULK1 BRSK1 PTK6 IKBKE AKT1 STK11 FLT3 MAP4K5 WEE1 CSNK2A1 STK38L CDK11B MELK RIPK1 TESK1 MAPK1 KDR TGFBR1 MAP2K2 BCR PLK2 MAP3K3 PDPK1 CDK14 DCLK1 RPS6KA3 PRKDC PIK3C2A PLK4 STK26 FGR MAP2K4 VRK2 LYN CSNK1A1L MASTL LMTK2 TRPM7 BUB1 CAMK2B CDC42BPA PGK1 TESK2 NME1 SGK3 CAMK2A ARAF VRK1 CDK2 RPS6KA2 IRAK1 PIM3 MAPK6 EGFR CLK2 RIPK3 TBK1 WEE2 MAPKAPK2 AURKA PBK PKM MARK2 AKT2 ZAP70 RPS6KB1 SIK1 PKMYT1 PKN1 EEF2K PRKCI PRKACA CSNK1E MAP3K7 ERBB4 CSK STK25 CHUK PASK SIK3 PLK1 MAP3K1 SYK PAK6 MAP3K11 MKNK1 MERTK MAPK13 MAPK10 WNK4 CDK6 MAP4K4 BCKDK CAMK1G PTK2 MAP3K6 NLK CDK17 FGFR3 SRC MAP2K7 MAP2K1 PRKCG NTRK2 KSR1 PAK1 HIPK2 LIMK1 PRKCH DAPK2 MAPK15 EIF2AK2 CDC7 LRRK1 MAPK9 RPS6KA1 PNCK MOS GRK6 BLK ROCK1 LATS2 ATM TLK1 CSNK1D MAPK11 NEK6 CDK19 FGFR2 ROS1 PTK7 CLK1 STK38 CDK12 RAF1 TNK2 PDK4 KIT HCK PRKCD STK3 OXSR1 ROCK2 DYRK2 TTK LCK ERBB3 NTRK1 MAP2K6 MAPK7 CSNK1A1 RET PAK5 SCYL1 AURKB ERN1 CSNK2A2 FER CDK9 MKNK2 DYRK1A PDK3 YES1 SRPK2 FGFR4 PRKCE MAPK3 MAPKAPK5 JAK2 DAPK1 CDK5 PIK3CA PKN2 PRKD3 FLT1 PRKG2 ABL1 JAK1 GSK3B WNK2 MAP3K12 CAMK2D PIK3CD CDK1 FYN PRKCB DYRK3 MAPK12 SGK1 VRK3 MAPKAPK3 PDK2 PRKD2 CAMKK2 PAK3 AXL NEK9 ILK PDGFRA TAF1 GSK3A RPS6KA5 SMG1 EPHA2 MAP3K8 PAK4 CHEK1 PINK1 MARK3 IKBKB PIK3CB ATR PRKCA GUCY2C NUAK2 PRKAA2 MAP3K21 CHKA CAMK1 MAPK8 PRKCQ LRRK2 WNK1 UHMK1 PRKAA1 BRSK2 INSR SIK2 AKT3 PRKACB DAPK3 PRRT2 STK39 PKN3 MET MAP3K14 TAOK2 NEK2 MAP3K10 CILK1 GRK2 CDK8 CDK16 SRPK1 STK4 MAPK14 PAK2 MAP3K5 RPS6KB2 CDK4 CHEK2 PRKG1 BRAF LIMK2 PLK3 HIPK1 FGFR1 FLT4 CAMK2G PIM2 CDK7 PRKD1 MTOR SGK2 ULK2 CAMK4 ERBB2 MAP2K3 RPS6KA4 AAK1 GRK5 MARK1 ZHX2 LATS1 HIPK3 PDK1 PRKACG CDK3 MAP3K2 PRKCZ
Column: 41467_2023_41442_MOESM5_ESM.xlsx-Predicted_Kinase_Activity-Predicted_Kinase
Caption: an orthogonal proteomic approach, we performed global protein abundance and phosphorylation profiling on pH1N1, H3N**2**  Supplementary Data 2

Genes (176): MRPL4 LRPPRC PCYOX1 DAP3 CSE1L UTP20 SMC4 ETFA MRPL49 MAZ SVIL ALDH2 RPL10A GLS FIP1L1 PCNA HSPA8 PCMTD1 DDX1 MYH10 XPO5 RACK1 IPO4 ADAR HNRNPUL1 HSPB1 PON2 CCT4 NIPSNAP1 ATXN10 IMMT PRPF39 EEF1B2 AKAP8L CALU MDN1 NOC2L RAN SYNCRIP INF2 PIP4P1 LRRD1 SMC2 MRPL1 IFI16 PABPC4 TNPO1 ZNF346 ZFR CPSF1 BAG2 SSB NCAPG2 P4HB IRS1 UNC45A IRS2 CPS1 MYH14 SQSTM1 MRPS30 NOP9 ANXA2 SEL1L REEP5 LAMA5 ANO3 ABCC1 RPN2 RPSA SUPT16H TUBB4B IPO5 PDCD2 DNAAF5 HSPA4 DHCR7 MRPS31 EEF1D ZC3HAV1 THUMPD1 PYGB UBR5 STAU1 EPRS1 DHX9 HSPA2 HNRNPAB SRSF2 MRPS34 FDFT1 MRPS35 GBF1 MCM3AP PIK3R2 RNH1 CAND1 CPT1A RPL35 NUP93 RPL13A ACO2 MLF2 RPN1 MRPL22 DNAJC7 CPSF4 SGPL1 CYP24A1 ATP6V1A RALY COL18A1 CPSF3 DHX15 PCID2 MRPS9 RARS1 SERBP1 IPO7 ILF2 SDC1 CRAT LAMB1 NUP205 WDR33 TOMM22 MRPL44 LENG8 RUVBL2 PDS5A CCT3 FANCI HADHB SF3B2 GPC6 MRPS5 CS DARS1 GCN1 RCN2 IDH2 PTCD3 DCTPP1 HNRNPA0 NAP1L1 ATP2A2 HSPH1 AHNAK PIK3CA ACAT1 ATP5MF RNF213 CORO1C ILF3 LAD1 CPSF2 TPM4 XPOT HYOU1 COPG1 RUVBL1 MMAB CPT2 MYO1C HEATR1 AGRN CANX MRPL50 IARS1 TNPO3 VCL CCAR2 LRRC59 HNRNPUL2 ERLEC1 DYNC1H1
Column: 41467_2023_41442_MOESM6_ESM.xlsx-List_of_pLOF_variants_PPIgenes-Gene
Caption: predict75–77, but have more understandable molecular consequences than gain-of-function or synonymous mutations. We identified 196,8**3**  Supplementary Data 3

Genes (1802): SND1 PPL NCBP1 ATAD3A FGFBP1 ALAD DEF6 STRAP NDRG2 UAP1L1 RNF170 PUF60 NUP188 LXN COX6C NOSIP CCT6A GOPC PADI3 MOV10 AAR2 KPNA2 EIF6 COG3 IFI16 NOL10 SDC1 COL12A1 PCLO TPI1 FBP1 SQSTM1 MORC3 MAN2B1 ZC3H15 KTI12 PLAUR FAM114A1 PPP1R14C MYL6 STEAP3 CAVIN1 CPSF2 TGFBI CYFIP2 SCAF11 SERPINB3 MAP4 C6orf120 FKBP10 PRKCD AP3D1 ADAR CCAR1 NCOA5 MLST8 SEMA4B BMP2K TRIM28 RBM39 ZW10 SLC2A1 NDRG1 PFKL PDAP1 SLC2A6 LARP1 PLPBP RUVBL1 MOGS NADK AGAP3 RAD21 MYO1D ARSA JPT1 P4HA2 BCAT2 GIPC1 RASA1 NUP62 EHD2 HM13 H6PD NAPRT MYO1G RAVER1 RPL18A MCM3 DUS3L TAF12 TFPI2 SMARCB1 VTA1 NPLOC4 NDUFA10 MIF FKBP9 NAXD YIPF5 UBXN4 PLIN3 NACC1 SERPINH1 EXOSC10 NUP133 PSMG1 MTCH2 TRIM25 PSMC4 STX4 MCM7 KATNAL2 TST WBP11 ATL2 PKP2 DPYSL3 POLR2E PARP1 SVIL ITPKC CALD1 PRDX5 PREB STAT2 DDRGK1 ADI1 LAMTOR5 NCF2 ANKFY1 RTCA RSL1D1 TUBB4B BRD4 NEK9 CTNND1 RDX DPP7 CLASP2 ACIN1 LRCH3 PDE12 ACADS ITGA6 SH3GL1 TXLNB ACAP1 NOC2L CAVIN3 CARD9 ARHGEF7 DECR1 FTH1 NAT10 LAMTOR1 PSMD7 PDLIM5 GYG1 PSMD3 CRELD1 CLTCL1 ERLEC1 VIPAS39 GGA1 ADD1 LOXL2 SMCHD1 CTBS CORO2A EPPK1 KTN1 FN3KRP ADAMDEC1 GLG1 AGFG1 VCAN RUFY1 MRPS5 PPP6R1 SP100 CHMP6 GSS RTKN DHRS9 EIF5B PDLIM2 SERPINB9 BCLAF1 LIMD1 MACF1 GOLGB1 MTX1 ST14 MCM5 UBAP2 GNB2 FBP2 DOCK10 TOMM70 MMP9 DPYSL2 GDF15 COASY NUP85 HACL2 SUN1 PRMT5 PTGES SAMHD1 ABR PPIG WTAP BABAM1 NAT1 PIP4P1 FUBP3 DDX10 ANPEP TF KYAT3 NFKB2 PABPC1 DDOST CHERP SIL1 DCTN2 SNRNP40 SLC12A2 SNRNP70 TMED4 MYBBP1A TK1 ZYX PLCB3 PPP4C CYP51A1 ARHGAP45 ISG20 FNDC3B PTPRJ GIGYF2 SYNPO RASSF2 SIPA1 TMA7 SLC30A1 GOLGA2 DCPS BBS9 LRPPRC DAPK3 DHX36 QRSL1 ACOX3 OSBPL3 GAPVD1 PTGES2 INF2 POP1 RPE IFI35 NOL6 PDLIM7 RPS6KA1 DDX27 FCGBP LRRC47 PELP1 AKAP8L PTCD3 RABGAP1L SPOCK1 GMPPB SF3B2 MBOAT7 PXN PSMC1 PPP4R1 GLOD4 EPN1 SRC PTBP1 TUBB3 LASP1 CPNE2 PMPCB STK11IP BCKDHA CELF2 SUPT5H SPARC NUP93 ADPRS MYO1C PRDX2 TWF2 LRCH4 TCHH ZNRD2 UNC45A DNAJC10 BUB3 AIP TOP2A RANBP2 MYH14 CRIP2 TBC1D10B POR CDK5RAP3 RAB25 PRSS23 RAB11FIP1 PAFAH1B3 CORO1B TNPO2 SHMT2 SMARCA2 ARF1 HYOU1 RPLP1 PGAM5 PLEKHA1 PPP1CA CPD PCM1 LSM4 UTP4 MRPL12 RRP1 COMMD8 XPO5 PGP PCYT2 HDGFL2 CLPTM1L PITRM1 GNA11 SRA1 ALPL EGFR NIBAN2 BSG PHGDH PIP5K1C SNCG PLEKHO2 CCDC97 GTF2F1 LAD1 PI4K2A LGALS3BP VPS33B PSMD2 COX4I1 C8orf33 CAPRIN1 MED24 RFC5 EIF3G MAVS TSC2 AP1M1 TOR2A HEXIM1 CDC42BPB CPPED1 GPRC5A CCT3 PTPN23 RPL28 IRF5 RRBP1 SCYL1 TYROBP TOLLIP FOXK1 MYOF UAP1 CAPN1 TXNDC17 MRPL3 ACAA1 ARL6IP4 DBNL CLEC11A AP2S1 RPL3 DOCK5 ITPR1 GIMAP8 PSMD11 METTL3 ACTN1 NCEH1 SNX27 SCEL SF3B4 PEX14 RTN4 ARL8B RFC2 IMPA1 PKP3 PEPD HNRNPLL MTA2 ALDH4A1 MAIP1 PYGM DNAJB1 PLCH2 YKT6 IGF2BP3 MEAK7 MYO9B SLAIN2 ARHGAP17 GLMN AARS2 UBQLN1 ANO10 LCN2 EXOSC8 TINAGL1 TGM2 LARS2 TOMM22 MYO1F PNN DPP3 SNRPB BAG3 MTMR9 RPL19 ALDOC RANBP3 CTNNA1 NDUFB5 PHC2 SLC67A1 RIPK2 RBM19 DOCK8 HSPA4 TPR ISYNA1 MX1 PRP4K DDX42 DYNC1H1 SNRNP200 SAMM50 PDXDC1 PYGB H1-10 SLC25A22 SPTBN4 TCEA1 TCOF1 ALG3 PANK4 PPFIBP1 RANBP1 RANGAP1 IQGAP3 TBL3 CRYZL1 SUCLG1 LGALS3 MRE11 PPCS EXOC7 FMNL1 GBE1 NDUFV1 MRC2 PTGS1 DLAT STXBP2 UMPS CDH3 TCIRG1 SAFB UBR4 AHCY COL4A2 PICALM FDPS CHID1 LTA4H RAD50 SNX1 ARFGAP1 SEC24D OGFR MCM4 MAP7D1 CERS2 THRAP3 AGO2 NOP16 EIF4H MIF4GD PC FSCN1 FHL2 PDP1 SEPTIN9 OTUD4 PRPF19 GOLGA5 CAMK2D TUBGCP2 SPINT2 AP3B1 TOP1 ANLN ADGRG1 BDH1 FAM120A THBS4 ADK CD14 NOP58 ABCC1 POLR2L WDFY4 SFXN3 ATP2B4 MRPL50 HNRNPUL1 NUP88 AKAP12 MSH2 NHERF1 FAM43A CDH1 PGK2 TNS4 SUPT6H TMEM106B GPD2 MFN2 TUBB8 TMEM214 DOK1 XRCC5 EML2 TRIP4 SRPRA POLR2A SAMD9 ATP6V0A1 SRSF2 PLS1 GUK1 OPTN DNAJC13 FAH RAP1GDS1 CHD4 WDR1 CTSD HMGB1 NCLN LAMA3 TRAP1 SCAMP3 ERAP1 GALNT7 CNIH4 YIPF3 ACSL1 EIF4G1 ATP5PB CNOT1 CPT1A TUBB4A LPP MRPS35 AGL IMMT IRGQ TMEM109 DTX3L DOK3 RAB5C PNKD UQCR10 PLCG2 UTRN LSM14A KLC3 COL17A1 LONP1 SMARCA5 RPL36 POLR2C SMARCA4 RABGAP1 ENO2 TRMT1L MGLL PCMT1 MICALL1 ARIH1 HMGA2 WDR11 BASP1 FAM107B RCSD1 MRPS17 CCN1 UBA5 ECM1 ITGB2 ACO2 SERPINB6 ACADM TPBG LRBA KHDRBS1 EHBP1L1 NUFIP2 HSPA5 ECPAS ALDH1A3 LGMN PTPN7 NUP153 QPRT ELOB SEC62 GABPA NDUFB10 GPX1 NXN GGCT ACSF2 GPS1 ECHS1 SP3 STX12 LRPAP1 RBP1 HMOX2 NDUFS1 KIAA2013 PCK2 NDUFS3 SPAG9 GMIP NCF4 NDUFS8 GALK1 RBM14 AP2A1 INPP4B NCSTN RBM15 ASL U2SURP CDH2 TGOLN2 IDH3A ASCC3 TLN1 PLD3 PLAT XRCC1 RMDN3 MIA2 DNAH8 SMC4 NUP210 STAT3 PDHX RBM28 GAPDH RPL13A DNAH14 NDUFA11 VPS13C PSMB6 GLYR1 NUCB1 PDXK ACBD3 TTLL7 FIS1 PLEC SGTA CD109 DBN1 FNTA FCGRT MPI TBCB ATG3 SPTBN1 CD9 KIF2C CPSF4 SYNE2 PNPT1 UGGT1 PRKCSH UBE3A DNAJC7 NIPSNAP1 LIMD2 PDS5A WDR3 APOD EDC4 HSF1 KIAA0825 MIA3 SIRPA GLB1 RTN3 ITPRID2 TJP2 SART1 DAZAP1 KDM1A TOR1AIP1 HEBP2 DSP RPLP2 CARM1 CCDC6 PDIA5 GOLGA3 IMPDH1 TARBP1 DGKZ TNS3 MMP14 CLTB IDH3B GRAMD4 CANX PFAS HSPA4L HERC4 RBP4 HBS1L YIF1A NENF SRRM2 SEH1L FAHD1 EHD1 SNRPA KIF1C KHSRP SNTB1 GAK LEMD3 RECQL POLDIP3 MICAL1 AK4 SCAMP2 KCNAB2 FN1 UTP3 EPS8L2 INTS3 GPC1 EIF4A3 MDH2 SRP68 RPS2 ANKRD17 ICAM1 PLCB2 IKBKB GALNT2 BRCA1 NCAPD2 PLXND1 PRKCB GAS6 ZFPL1 LAMC2 EIF3L CD44 C8B TP63 NCAPH PBXIP1 CARHSP1 NUP160 SACK1H AKAP8 PDHB SEC23IP CRYBG1 KPNA4 EIF2A ETHE1 DDX54 MRPL43 SHISA6 SLC16A3 MRPL44 AGPS CYBA ECI1 SIRT2 NUP98 NCKAP1L NRDC LAMB3 HPCAL1 VIM ABCA6 P3H1 RPL13 SDSL HMOX1 OSBPL1A ADPGK TP53BP1 DDX52 SRRM1 IGFBP2 RPS7 AP1M2 MAP3K7 CRTAP ETF1 NFKBIE EEA1 EHBP1 DCAF8 PYCR1 RABL6 VPS28 VPS4A TACC3 ASAP3 PSMD5 IPO9 CHI3L1 TUBB6 TSPO ALDH1L1 RAB38 OTUB1 VAV3 PTMA EPG5 ISOC1 CD276 CIAO2B TBC1D22A PREP RAB12 SNX9 MRM3 RGPD3 TJP1 UNC13D PDLIM4 RPL23 RB1CC1 ARF5 TRAPPC2L SSH3 TRMT2A PARP4 STUB1 SMC2 DDX28 RIC8A CPSF7 INPPL1 SUZ12 PTPN12 PTK7 TIMM44 GLRX ENAH PSMD6 ARID1A PEX19 CALML3 SEMA4D RBM26 PSMD9 ACTR1B CAPG MMUT DCXR AP1B1 TTC38 TSLIG3A PRMT1 PABPC4 IPO4 SLC35F6 CAMK1 SMARCC2 DLG1 PTPRE DLGAP4 MGAT1 LONP2 YAP1 PHB1 CLTC CBR1 RBM7 HNRNPL LMNB2 CKAP4 CORO1A DGKG ACOT11 CARS2 PDCD6IP SET EPS15L1 LMAN1 CFAP157 TEX264 MPST TBCD MMS19 DFFA LDHA SEC16A MYO6 DNMT1 STK24 PYCR3 PLEKHG3 VTI1B CLPTM1 NNT ABHD10 HNRNPU DST XRN2 TKT FBL ITGAX SNX2 STX5 COMT DYNC1LI1 ACO1 ATAD2 LPCAT2 PRPF31 PUS1 FYCO1 WNK1 ACAP2 IPO5 PRCP TTLL12 UTP18 FBXO43 ACOT8 ACAD9 IMPDH2 NCOA3 USP4 JAG1 HDLBP DBI ATAD3B ARHGEF1 FASN CDCP1 RNF126 CHCHD2 PKM YIF1B KIAA1217 NAPA CD163 BCAT1 FLII ITIH4 TMX3 GEMIN5 MARCKSL1 TLE3 PTGR1 ASAP1 ITGAM RNF213 CDK6 NCOA6 TYMP TBC1D2 IRF3 WDR81 PGPEP1 RPRD2 LLGL1 USP5 GALNT3 TECR TAX1BP3 TARS2 RNPS1 AGT JMJD6 PPP4R3A SLC2A5 SYVN1 DHCR24 P4HB HMBS COPS7B ERAP2 DIS3 SQOR ARHGDIA PRXL2A TNPO1 KPNB1 SRSF9 ARRB1 CHMP1A LPCAT4 TRAF3IP3 VKORC1 AHNAK PCNP THYN1 FYB1 SDHB DPP9 VPS16 DOK2 TAOK3 CHAMP1 ITGB5 CTSH NECAP2 RO60 RHOG MARK4 EXOSC4 MRPL23 EPHA2 CHLSN MRPS9 AUP1 AP2M1 CKB GET4 BIN1 NIBAN1 STIM1 LDAH RAPGEF1 PACSIN2 NAA25 EMILIN2 SLTM AKT1 TANK YARS2 BDH2 CYP1B1 CRAT TMED3 SON NAXE MYH10 MAP7 UQCRC1 TPM4 TPX2 PGM1 AHNAK2 EIF5A CC2D1B DOCK2 STAT6 ITGB6 GAMT ESYT1 NUP205 PURB MED15 DHX38 ECE1 APLP2 ABCD3 CTSZ MT2A PNPLA6 GNA13 DNASE2 ANXA5 PCCA LAMC1 MTMR6 ANKLE2 C3 PYCARD TTN SPG21 SKIC3 TAGLN RELA PMVK ABCC3 ZC3H4 GOLGA4 TOE1 NUMA1 LSS CPVL CAD SEPTIN10 MISP TSTD1 CLN6 HSPB1 RHOT2 HPF1 GART GYS1 SF1 HDHD5 A2M MCAM MRPL15 PGLS NUBP2 ITPA DHRS4 ITGB4 ATP5PO RPL4 PVR RRP12 ARHGAP31 CLPX ATXN2 COL1A2 FERMT3 AGPAT5 SNX6 PLBD2 MTSS1 ABHD14B KRI1 SCRIB POGLUT3 NASP LRRC8A SUMF1 GRB2 HSPA14 FADS2 EMC10 LCP1 MINPP1 APOE LRCH1 DHX30 MTHFD2 LIMCH1 PDIA3 FAF1 APMAP NAGA ANK3 NISCH COMMD4 VAC14 GOLIM4 SLC75A1 XPO7 FAM91A1 ACTG1 SORD DDX56 STK10 CDKN2AIP GLMP NUP214 ASS1 ATP6V1G1 THOC6 SUN2 DUSP23 OPLAH RNF20 SF3A1 GID8 PGM2 SEC31A SRRT LYPLA2 ISG15 GAA OSBP AK2 ACTBL2 CLPB TMEM43 HP1BP3 SART3 NSMAF CRELD2 FDFT1 NUP107 PYGL SLC35B2 ATP5ME HSD17B4 ALDH7A1 JUP TBCE API5 ASPH HIBCH SURF6 HAGH CA12 EIF3B TIPE2 CYP27A1 TUFM NIT1 MRPL2 RAB1B ENG SYNJ1 ITGB3 HADH ITGAV DNAJA3 TPD52L2 ANKRD44 RNGTT ETFB RBM47 FLOT2 SCAF4 NT5E RNH1 ACP2 PIP4K2A WDR43 ALG5 LMNA HSPH1 CD81 RRP9 NT5C U2AF2 BPNT2 KRT6B POLD1 ACADVL IARS2 HNRNPA0 ACLY PABPC3 CUX1 ALCAM MAST4 GFUS ATP5F1B EIF3A ITGA5 MYH2 HECTD1 PYCR2 GANAB NCK2 WDR77 IREB2 NOLC1 NLN GALNT5 MAP1S DCTN1 MRPL37 GATAD2B PTK2B EEF1D TXLNA PACSIN3 ITPR3 GSTM3 MCM2 VAMP2 SPTAN1 ARPC1B CCDC71L HSPA8 MPRIP MICAL2 LAMB1 PRPF6 FEN1 KRT9 EPB41L2 ADRM1 PIN1 PPM1F SLC25A10 BID FXR2 ANAPC1 AKR1B10 TRIP6 CIRBP RSF1 EXOC1 RPA2 KLC1 BCKDK FLT1 COPS4 EPCAM GPI MMAB ALOX15B MVP SRSF3 ILF3 RAB11B TACSTD2 WDR36 NT5DC2 TRAF1 AATF DSG3 ALDOA HK2 TOP2B GMPS FBLIM1 MCCC2 GMPPA STRN QTRT1 ITGA3 GBF1 ALDH16A1 CAV1 MKI67 SLK GTF2B CCT5 JUNB CD4 UROD POFUT2 PURA GALE MYH9 DIAPH1 TSPYL5 ITGAL PPP1R13L CAPN2 PSMB10 TRIP10 NUDT1 TAB1 UPF1 TGFB1 HEXB EPHB2 NCKIPSD DNPEP GSN STOM PSAP GBP6 CPSF3 ASAH1 RDH10 SWAP70 ISOC2 VASP LUZP1 SLC20A2 TKFC AQR MAPK3 MYO18A LETM1 GGT1 RABGGTA PDCD11 KRT1 CPT2 MAP2K3 RRP1B ALDH9A1 HOMER3 TRIP11 EIF4E UBTF ACTN4 KRT19 SRSF11 ESD ROMO1 EZR RETSAT CNOT12 KRT18 HSDL2 CHMP4B UQCC2 APOC3 NDUFA13 HNRNPM LPCAT1 PSTPIP1 ASPSCR1 COL6A2 SRM DDI2 DMXL2 ZC3H14 FBN2 CCDC47 WDR18 RAB11FIP5 CPNE3 MYO1E SHC1 PRKAB1 RBBP8NL FARSA DCBLD2 CRKL KCTD12 LDLR STAM2 GBP4 MRPL53 GSDME FKBP2 UBXN1 LAMTOR4 FERMT2 CHMP2A ITGA2 ATP6V1D DDX60L PSMD12 AFAP1L2 HCLS1 SMARCC1 ACOT7 WASF2 REEP5 PSD4 EPB41L3 EMC7 PFKP DCK PTPN6 PCYOX1L PPP2R1A TUBG1 PCCB OXR1 CEP170 PML CTNNA2 NANS ATP2C1 FKBP8 APOB CYB5R3 SRP72 USP19 CUL2 SLC1A5 CTSB IGF2 GNAI2 SLC7A5 MANBA EPB41L1 RPRD1A PNKP GSDMD EIF3F DNM3 EIF3J GATAD2A CCS STAT1 NOP2 ALDH3A2 MYO1B EWSR1 SACK1A APRT THBS1 SFXN1 NFYA ATXN2L ARFGEF1 TNC CTBP1 PPP6R2 TPP1 TM9SF4 ESYT2 SF3A2 TRIO ANGPTL4 HGS YTHDF2 MET PTPRK FICD MTREX AGTRAP EPS15 SAFB2 ADA PKP1 PLOD1 HSPG2 SLC38A2 SERPINB4 ARAP1 GATD1 ANKS1A CDC37 PPP5C TBC1D9B PES1 ATP13A1 RPL18 GCN1 ATP5F1D TXNRD2 VWA8 DDX17 LRRFIP1 SEPTIN8 BLVRA ZNF638 MAP4K4 NUDT3 AAMP CNOT10 BLVRB ELMO1 CDC20 TUT7 CCDC124 PRPF8 PAWR RAB3GAP1 UBA7 PALLD ATP1B3 COLGALT1 SEC24B HSPBP1 PKN1 VAV1 HNRNPDL SEL1L PFKM NOP53 ARHGAP25 CALR3 TNFAIP2 SRSF4 TMED9 PRRC2C LAMA5 MAP2K2 POLR2H NELFB DDX39A OCIAD1 CNP MCCC1 LAMP1 CSK COPG1 GTPBP1 ZC3HC1 ARHGEF2 SPINT1 AAK1 SUCLA2 LGALS1 RCC2 ZCCHC8 EFHD2 NUP155 PPAN STX6 MYG1 MRPS7 PPP3CA EBI3 CP EMC1 GRN SNAP29 AMPD2 MRPL19 ARFGAP2 DHRS7 SUMF2 CTBP2 FDXR EEF1A2 MTHFD1 PLXNB2 AGRN RUVBL2 MRPL4 DYNC2H1 DPM3 ILK REPS1 SYK RRP8 APOBR UFL1 PCBP1 IGF2R LNPK IFIT2 DSG2 THEMIS2 MRPL46 COPE PRPF38B NEK6 PPP1R12A MAT2B GALT RRS1 PHIP NPC1 OAS3 COPA SLC3A2 GCDH PARVG FUCA1 TM9SF2 ANTXR2 LMO7 BSDC1 IVD VCL MBP KIF5A LMAN2 SEC24C ATP2A2 COPS7A VAPB RNASEH2B TP53I3 PLOD3 DGLUCY EDC3 DYNC1I2 ALDH2 COL1A1 NTMT1 F3 ATP1A1 GRWD1 COL4A1 MVD OXCT1 SLC27A1 ARL8A SLAMF8 TSC22D1 CCAR2 AP2A2 ABHD12 RPS11 THOP1 SH3BP1 SDF4 NOTCH1 SEC61B CDKN2A UCHL5 GRK2 TBC1D13 GNPDA1 HDGF PRPF4 SGTB CNN2 RPN1 GIT2 EIF5 MTOR BICD2 HEXA CUL4A DHCR7 DAB2 LSR AFDN IFI30 CCT4 EVL MRPS12 RAB32 MCM6 CSE1L CTTN TIMCC EHD4 AP1G1 ANO6 FERMT1 PMM2 ACACB PMPCA RRAGA FLNB IPO7 COL7A1 CYP2B6 TMT1B CCDC18 BLOC1S3 PSME3 ARHGAP30 EEF2 LRP1 CBL CARMIL1 EXOC4 GMDS CTNNBL1 PSMA3 SARS2 RPS3A DNM2 CYP2S1 SEMA3C TOM1 WDR82 TRIM29 ANXA11 CES1 ECH1 POGZ GTPBP4 UBE2O PTPRF CPSF1 IL4I1 CYC1 ITGB7 NDUFS7 CLPP AMPD3 RNPEP PIM3 USP8 IDH2 CXCL10 QDPR SEPTIN2 EXOSC5 RALY SPATS2L TBXAS1 EEF1B2 MRPL17 CCT2 COL6A1 RPS5 THBD PDCD4 TIPRL TIMM50
Column: 41467_2023_41442_MOESM6_ESM.xlsx-Association_test_ABgenes-Gene
Caption: predict75–77, but have more understandable molecular consequences than gain-of-function or synonymous mutations. We identified 196,8**3**  Supplementary Data 3

Paper: PMC10533562 (part 1 of 4)
